Paper: PMC12849483
Gene lists read by software from the paper's tables and supplementary files (Rummagene). Names were converted to human gene symbols, whatever the organism studied; row order is not kept.

Column: 12917_2025_Article_5181.nxml-Table_1-Name
Genes (5): CAT, SLC2A1, GAPDH, BCL2, TXN
